Source: Rummagene, which extracts columns of genes from supplementary tables. Genes are given as human symbols even where the study used another organism, and not in the table's order.

Genes (7): ATP5PF F2 F3 F5 F7 F8 GEN1
Column: 41467_2023_41556_MOESM6_ESM.xlsx-figure_4d-Unnamed_1
Caption: change. FC Fold change. RPM Reads per Million. Source data are provided as a **Source Data**  Source Data

Paper: PMC10520050
